Gene lists read by software from the paper's tables and supplementary files (Rummagene). Names were converted to human gene symbols, whatever the organism studied; row order is not kept.

Genes (11): TGM4, ACTC1, KRT15, GABRE, MAOB, DES, CNN1, MPPED2, KRT5, CRYAB, CLU
Column: 41419_2020_3138_MOESM21_ESM.docx-0-Genes
Caption: to identify the relationship between NFIA expression and target genes expression in PCa (Table **S6**)  Table S6

Paper: PMC7642259
